Paper: PMC5715098 (part 1 of 5)
Gene lists read by software from the paper's tables and supplementary files (Rummagene). Names were converted to human gene symbols, whatever the organism studied; row order is not kept.

Column: 41467_2017_1193_MOESM7_ESM.xlsx-T1-T2-Unnamed_6
Caption: Next, we investigated transcriptional regulation of TF logics on their downstream genes. Supplementary Data **4**  Supplementary Data 4
Genes (94): PREX1, EXT1, FEZ2, EXOSC5, CD47, MICB, AMTN, TPM1, RASD1, IFT43, ANXA3, KRT81, GDPD3, FOXM1, SPIRE2, ENC1, CLDN23, PYCR1, CENPK, ECH1, SLC3A2, EIF5B, RRS1, ATP5MC1, EFHD1, RND3, PDCD4, RANBP1, H4C14, H2AC6, EIF5A, ALAD, CYP1A1, HSPB8, TXNIP, TUFT1, MAP6D1, GDF15, IFI6, SAT1, MPZL2, DTL, VTCN1, H2AC18, SH3YL1, LRRC56, ANK3, MYO6, PPFIBP2, MSX2, WDR74, LMCD1, ABHD11, S100A13, EDN1, CEACAM6, H4C8, BTG1, DMRTA1, H1-2, BCS1L, FGD3, CRABP2, SLC2A1, TEDC2, CLDN1, H1-10, STC2, CFB, OPTN, SLC20A2, MVP, PPP1R2, PRSS8, H2AC20, FJX1, IFRD2, MIDEAS, SLC11A2, PDCD11, GATA3, H2BC5, LGALS1, TMEM170A, GPATCH4, COMMD7, INHBB, NOL6, CDCA7, MX1, NCOA7, PAK1IP1, KCNK5, CRIP1

Column: 41467_2017_1193_MOESM7_ESM.xlsx-T1-T2-Unnamed_7
Caption: Next, we investigated transcriptional regulation of TF logics on their downstream genes. Supplementary Data **4**  Supplementary Data 4
Genes (86): S100A11, SRM, KCNK12, DDAH2, GCNT1, MAL2, CXCR4, AUH, SLC3A2, POLD2, MTHFD1L, H2AC6, NRBP1, ERRFI1, SRSF7, AMD1, NPNT, TFF1, FEN1, MAP6D1, PNPLA7, SUOX, PACSIN1, SFN, RAD51, RBKS, CREB3L4, CDCA7, CRABP2, NQO1, RRAS, SOX4, HSPD1, SLC19A1, GSTM3, EXOSC9, ADISSP, SLCO2A1, RND1, CDK6, PDCD11, KRT80, SALL4, PREX1, LRRC56, TRMT1, PCOLCE2, EGR1, EMG1, BCS1L, NUAK1, NUPR1, ACTA2, BOP1, RAB29, TRIP11, NEDD4L, TMC4, PDCD6IP, S100A14, ORC1, WDR74, SELENBP1, UBE2L6, ARSD, H2BC21, ALDH4A1, CENPL, MCM3, BCAS3, ASNS, ARHGAP12, RASGRP3, ESF1, CSRP1, SPRY1, IGFL1, CD24, TPK1, RNF207, RNF26, TXNIP, CLDN23, TP53INP1, SLC17A5, BCL2L1

Column: 41467_2017_1193_MOESM7_ESM.xlsx-T1-T2-Unnamed_8
Caption: Next, we investigated transcriptional regulation of TF logics on their downstream genes. Supplementary Data **4**  Supplementary Data 4
Genes (72): UBE2C, TRIM28, CMYA5, KRT13, GLA, ADISSP, TPD52L1, MTHFD1L, SPINK4, DCLRE1B, TMC4, ADM, ZDHHC7, HSPA8, IRAK1, MXD4, PDLIM1, EFNB3, ZNF706, CYP4B1, CFAP206, ASF1B, PRMT5, AFMID, TM4SF4, ALAD, ADIRF, UBE2H, NEU1, EPAS1, ENO2, VCL, PRIM1, HLA-DRB5, SASH1, RPRM, UNG, CSRP1, RRP12, DDX21, EFNA1, CLIC3, GPATCH4, RRP15, TSPAN31, CAD, SYTL2, BLM, PNPLA7, PPM1K, CA12, PPFIBP2, TMEM59, NME1, TSKU, INSIG1, IARS1, SUSD6, UROS, ABCA1, H4C3, GSTT1, E2F8, BCL2L1, FARSA, COMT, PDCD5, IFI35, TSPAN9, NUAK1, CRISPLD2, HLA-DRB1

Column: 41467_2017_1193_MOESM7_ESM.xlsx-T1-T2-Unnamed_9
Caption: Next, we investigated transcriptional regulation of TF logics on their downstream genes. Supplementary Data **4**  Supplementary Data 4
Genes (64): ABCC5, DAB2, KATNIP, ID3, ABHD11, NABP2, SLC27A2, RRP15, CRIP1, CD46, CLDN3, TUBA1C, IARS1, DHCR7, NRM, CREB3L4, CCN5, WDR12, EFHD1, NEU1, VAMP5, KIF13B, PDLIM3, NRBP1, TRIP13, LRIG1, RRP9, RAB29, NECTIN2, OLFM1, NPNT, RMI1, TSPAN31, TRAM2, PUS7, SEMA3B, ISG15, KIF15, FEZ2, GPATCH4, FJX1, ZYX, ZNF433, NEIL2, CMYA5, TSEN54, TPR, JAK2, CDCA8, VPS37D, UROS, PMPCB, RNF26, MAOA, MCM3, ENC1, PPM1K, RBM24, C3orf52, MRPL12, TRIP11, UBL3, FHL2, AFMID

Column: 41467_2017_1193_MOESM7_ESM.xlsx-T1-T2-Unnamed_10
Caption: Next, we investigated transcriptional regulation of TF logics on their downstream genes. Supplementary Data **4**  Supplementary Data 4
Genes (56): CRBN, CLN3, ERBB3, GMNN, CGN, RBM14, NQO1, PTGES, ANLN, ST3GAL1, S100P, MYADM, CCNG2, DORIP1, IL20, B3GALT4, NPNT, RECQL4, RMI1, SH3BGRL2, RNASEH2A, MYO6, SLC29A1, DUSP1, RRM2, PIGW, LIMA1, SELENOI, ZDHHC7, BTG1, MYO1B, KCNK12, SLC27A2, TSPO, ANK3, AURKB, DOK7, MLLT11, DKC1, BBS1, CYB5R1, CITED2, NEIL2, DDAH2, KCNF1, C1orf115, PYCR1, PAICS, SLC20A2, IGFBP4, LONRF2, WWC3, TRIM28, H3C10, E2F6, WDR4

Column: 41467_2017_1193_MOESM7_ESM.xlsx-T1-T2-Unnamed_11
Caption: Next, we investigated transcriptional regulation of TF logics on their downstream genes. Supplementary Data **4**  Supplementary Data 4
Genes (45): ARHGEF19, PDCD2L, COLGALT1, GLA, RBKS, PHF19, LAMB2, TSEN54, ALCAM, MUC20, GPR160, TUBB3, CPEB4, IL17RB, DDAH2, C1orf115, UHRF1, MTFR2, ECHDC2, RPL29, RRS1, PPRC1, ASF1B, ALDH3B2, CEMIP2, PASK, STC1, SLC25A15, HES1, CFB, SLC44A2, CCN2, PCSK1N, S100A6, CTNND2, ITM2B, H2AC8, EFNA1, CMSS1, CREB3L2, GLMP, TP53INP1, PPM1E, EXOSC5, FLVCR2

Column: 41467_2017_1193_MOESM7_ESM.xlsx-T1-T2-Unnamed_12
Caption: Next, we investigated transcriptional regulation of TF logics on their downstream genes. Supplementary Data **4**  Supplementary Data 4
Genes (43): OPN3, MCM10, FOXM1, PARP2, ATP2C2, TSC22D3, C9orf152, PDCD5, PINK1, GCNT1, H2AZ1, MCM7, WDR74, RRAS, H2AC17, RAB26, KHK, IL20, WDR4, KIAA1217, DNMT1, TEDC1, SLC20A2, PA2G4, PUM3, TPD52L1, TRAP1, AMD1, SAP18, VDAC3, COBLL1, PLEKHF2, TIPIN, FAM107B, DSC2, ATP6V0A4, DYNLRB2, IGFBP4, GALNT10, BCL2L1, H2AC20, VGLL4, LMTK3

Column: 41467_2017_1193_MOESM7_ESM.xlsx-T1-T2-Unnamed_13
Caption: Next, we investigated transcriptional regulation of TF logics on their downstream genes. Supplementary Data **4**  Supplementary Data 4
Genes (39): GEMIN5, REEP5, BNIP3L, ENTPD1, VAMP8, CBR3, CDC20, TOMM40, PDCD2L, ADM, RRM2, LYAR, CACYBP, VGLL4, PPP1R3C, RPL39L, ETFA, CEBPD, TRIM24, GART, ASF1B, TMC4, CCN2, ABHD12, TUBB3, FREM2, PMEL, PMEPA1, MCM10, STIP1, KIF11, MTHFD1, PACS1, TRIB3, SIDT2, RPS7, RPS15, PPT1, TPD52L1

Column: 41467_2017_1193_MOESM7_ESM.xlsx-T1-T2-Unnamed_14
Caption: Next, we investigated transcriptional regulation of TF logics on their downstream genes. Supplementary Data **4**  Supplementary Data 4
Genes (36): PCNA, AUH, RRP9, RPL39L, SUMF1, NUDT16, TSPAN31, CMSS1, NUP205, COL12A1, RPP25, BNIP3L, CENPM, ELOVL2, TOMM40, EIF5B, YPEL5, RANBP1, LRATD2, KLHL23, PCED1B, ABCE1, GEMIN4, CAD, GAS2L3, BCKDHB, RRAS, CORO1B, CDC50A, RNF207, B3GALNT1, C1QBP, E2F2, EIF2B3, JUP, GATA3

Column: 41467_2017_1193_MOESM7_ESM.xlsx-T1-T2-Unnamed_15
Caption: Next, we investigated transcriptional regulation of TF logics on their downstream genes. Supplementary Data **4**  Supplementary Data 4
Genes (35): GALNT10, ADAMTSL5, CCPG1, BMP7, CDC25A, NEDD4L, SLC25A19, ABCC3, NBEA, PLK1, LDHA, PGAM5, TLE1, CRACR2B, CCNG1, BCAS1, SLC31A2, PUM3, FAM216A, MRTO4, GPR19, ECHDC2, LRRC41, CHEK1, SRM, NPY1R, POLE, CPAP, PA2G4, LGALS1, SLC39A6, MEF2D, CTPS1, CD55, C6orf141

Column: 41467_2017_1193_MOESM7_ESM.xlsx-T1-T2-Unnamed_16
Caption: Next, we investigated transcriptional regulation of TF logics on their downstream genes. Supplementary Data **4**  Supplementary Data 4
Genes (31): FARSA, FZD4, RANBP1, NOLC1, EME1, CYP2J2, LYPD3, RHBDF1, CLN3, CENPA, ERRFI1, MXD4, MCCC1, XRCC3, DDIT4, PLK1, NUDT8, BATF, HSP90AB1, HOXC13, PINK1, CLIP4, SPRY1, MAOA, ANKRD37, NUDC, RAB18, ALKBH7, LRIG1, CDC20, SELENOP

Column: 41467_2017_1193_MOESM7_ESM.xlsx-T1-T2-Unnamed_17
Caption: Next, we investigated transcriptional regulation of TF logics on their downstream genes. Supplementary Data **4**  Supplementary Data 4
Genes (30): RUVBL1, IRF9, PDSS1, LRP10, ENTR1, RAD51AP1, CCNE2, SVOPL, VAMP8, CDC50A, HERC5, BMP7, FZD4, PAICS, FADS1, BCL6, PPL, ISG15, CYB5R1, CIRBP, RNF144B, PDCD2L, L2HGDH, EEF1E1, CMC2, WDR43, VGF, RAD51C, LMNB1, CDKN3

Column: 41467_2017_1193_MOESM7_ESM.xlsx-T1-T2-Unnamed_18
Caption: Next, we investigated transcriptional regulation of TF logics on their downstream genes. Supplementary Data **4**  Supplementary Data 4
Genes (30): HCAR1, LMBRD1, UBE2T, C1QTNF6, E2F1, CTNNAL1, PIGW, H3C10, RHBDF1, SMYD3, MYLIP, RFWD3, MUC1, PRC1, FBN2, DHRS2, GRAMD1A, COLGALT1, CTSH, DNAJA1, UHRF1, TARP, RPP40, ELAPOR1, FREM2, PTGER4, SGK1, KIAA1217, AHSA1, NRIP1

Column: 41467_2017_1193_MOESM7_ESM.xlsx-T1-T2-Unnamed_19
Caption: Next, we investigated transcriptional regulation of TF logics on their downstream genes. Supplementary Data **4**  Supplementary Data 4
Genes (29): ST3GAL1, NUSAP1, SMAD3, CKLF, CDC7, TTF2, COCH, CCNE2, ZNF750, EIF2B3, PFKP, ARNT, NUP62CL, MIS18BP1, GPRIN1, HES1, VMP1, EPHX2, EEF1E1, DDIT4, KCTD20, SIAH2, BLNK, SGSM2, ST8SIA4, PPM1E, GLA, HYOU1, NUP107

Column: 41467_2017_1193_MOESM7_ESM.xlsx-T1-T2-Unnamed_20
Caption: Next, we investigated transcriptional regulation of TF logics on their downstream genes. Supplementary Data **4**  Supplementary Data 4
Genes (27): RAP1GAP, MYLIP, HSPH1, ID2, NCR3LG1, PARP9, UBE2T, ZFYVE1, WDCP, RPS6KA5, PPM1K, COL12A1, THBS4, PTGER4, TMEM237, EXOSC8, CCNDBP1, KIAA0513, RGL2, MB, RAB11A, NCOA3, ELF3, PDXP, HSPE1, TRAP1, EPB41L5

Column: 41467_2017_1193_MOESM7_ESM.xlsx-T1-T2-Unnamed_21
Caption: Next, we investigated transcriptional regulation of TF logics on their downstream genes. Supplementary Data **4**  Supplementary Data 4
Genes (27): NUP155, MCM4, NOA1, TCF19, HELLS, PDLIM3, TFRC, TIMM21, EXOSC3, NUDT5, FAM216A, FZD2, ITGB2, ATOSA, MB, EDN1, INSIG1, RPS21, TSKU, PROM2, CDC25A, STMN1, MICB, PCDH19, GINS4, TAGLN2, PDZK1

Column: 41467_2017_1193_MOESM7_ESM.xlsx-T1-T2-Unnamed_22
Caption: Next, we investigated transcriptional regulation of TF logics on their downstream genes. Supplementary Data **4**  Supplementary Data 4
Genes (24): CLMN, IGBP1, SCARB2, CAMK2N1, TMEM97, NDC80, TM4SF1, SIAH2, RFX5, UNKL, PRMT5, DOK7, PSMD1, ARMC7, LYPD6, POLE2, NQO2, TICRR, DDX10, KNTC1, AFMID, CDC25A, DONSON, HSP90AA1

Column: 41467_2017_1193_MOESM7_ESM.xlsx-T1-T2-Unnamed_23
Caption: Next, we investigated transcriptional regulation of TF logics on their downstream genes. Supplementary Data **4**  Supplementary Data 4
Genes (24): BOLA3, H1-10, CHRNA5, CHAF1B, RAPGEFL1, H3C7, NDRG1, ANKRD37, RAD54B, ATP23, SUOX, RBM24, EPOR, RAD54L, COQ2, KCNF1, UCHL5, SSB, DHX9, ARID5B, MND1, NOLC1, DONSON, RPS6KA5

Column: 41467_2017_1193_MOESM7_ESM.xlsx-T1-T2-Unnamed_24
Caption: Next, we investigated transcriptional regulation of TF logics on their downstream genes. Supplementary Data **4**  Supplementary Data 4
Genes (23): POLD2, PPFIBP2, NHLRC2, HELLS, SLC6A14, SMC2, CPEB4, BRI3BP, TMEM59, PCP4, HBP1, SGO2, IPO4, CEMIP2, KIF4A, RAD54B, TMEM140, CLDN7, PFAS, RPA1, SFR1, POLR3K, CEP152

Column: 41467_2017_1193_MOESM7_ESM.xlsx-T1-T2-Unnamed_25
Caption: Next, we investigated transcriptional regulation of TF logics on their downstream genes. Supplementary Data **4**  Supplementary Data 4
Genes (23): MRPL17, C1QTNF6, CENPP, FANCD2, CMC2, DHRS3, LAMB2, KNL1, CENPH, ANAPC7, TGIF2, CRABP2, LMBRD1, NEIL3, PSMD2, CDCA4, METTL27, CKAP2L, CEP135, NEIL2, MLH1, CCNF, SLC2A10

Column: 41467_2017_1193_MOESM7_ESM.xlsx-T1-T2-Unnamed_26
Caption: Next, we investigated transcriptional regulation of TF logics on their downstream genes. Supplementary Data **4**  Supplementary Data 4
Genes (21): RPA3, MND1, RMI2, ACKR3, CSE1L, KIF15, ST3GAL4, MRPL12, SLCO2A1, GMNN, CDC25C, PPIH, CENPO, MISP, AHSA1, PGAM5, POLR2D, IQGAP3, DNMT1, RFX5, MAD2L2

Column: 41467_2017_1193_MOESM7_ESM.xlsx-T1-T2-Unnamed_27
Caption: Next, we investigated transcriptional regulation of TF logics on their downstream genes. Supplementary Data **4**  Supplementary Data 4
Genes (21): FBXL6, SUV39H1, MT2A, CDCA2, CHPT1, ANLN, DEPDC1B, HMGB2, RRM2, UPF3B, RPS15, YIPF1, NPNT, BLMH, CA5B, EPOR, LIG1, C5orf34, GEMIN4, CDKN2B, DNAJA1

Column: 41467_2017_1193_MOESM7_ESM.xlsx-T1-T2-Unnamed_28
Caption: Next, we investigated transcriptional regulation of TF logics on their downstream genes. Supplementary Data **4**  Supplementary Data 4
Genes (18): ECT2, PHGDH, RPF2, LDHA, GREB1, PDCD4, MCM2, LMNB1, UBE2L6, PTGER4, UPF3B, PIR, EPHX2, HMMR, CKLF, PCLAF, PBK, FADS1

Column: 41467_2017_1193_MOESM7_ESM.xlsx-T1-T2-Unnamed_29
Caption: Next, we investigated transcriptional regulation of TF logics on their downstream genes. Supplementary Data **4**  Supplementary Data 4
Genes (18): PIR, FANCG, UBE2C, ATAD2, TSKU, TK1, VASN, TAGLN2, PRSS23, SULF1, RERG, SFN, GEMIN6, HLA-E, PLEKHA6, YBX2, MPHOSPH9, CCT3

Column: 41467_2017_1193_MOESM7_ESM.xlsx-T1-T2-Unnamed_30
Caption: Next, we investigated transcriptional regulation of TF logics on their downstream genes. Supplementary Data **4**  Supplementary Data 4
Genes (16): MPPED2, CENPM, IFIT1, H2AZ1, HERC5, AUNIP, TGIF2, ZNF358, ZNF581, SDF2L1, TUBG1, FGFBP2, ID1, CTSV, PAGR1, PCP4

Column: 41467_2017_1193_MOESM7_ESM.xlsx-T1-T2-Unnamed_31
Caption: Next, we investigated transcriptional regulation of TF logics on their downstream genes. Supplementary Data **4**  Supplementary Data 4
Genes (15): DSN1, LRR1, CENPN, SPC25, SAC3D1, RAB26, SH3BGRL2, JPH1, HYOU1, RSRC1, KIF23, HMGCL, NUP93, SLC10A3, ZNF217

Column: 41467_2017_1193_MOESM7_ESM.xlsx-T1-T2-Unnamed_32
Caption: Next, we investigated transcriptional regulation of TF logics on their downstream genes. Supplementary Data **4**  Supplementary Data 4
Genes (15): TOR3A, NUDT1, DEPTOR, PSMC3, TBC1D2, HMMR, TEX30, OIP5, CSTA, UQCC2, OVOL2, DCLRE1B, PKIB, CEP55, SYTL2

Column: 41467_2017_1193_MOESM7_ESM.xlsx-T1-T2-Unnamed_33
Caption: Next, we investigated transcriptional regulation of TF logics on their downstream genes. Supplementary Data **4**  Supplementary Data 4
Genes (14): ELOVL5, ALCAM, MXD3, KPNA2, BUB1, ACSS1, CKS2, TRAIP, MDC1, ZDHHC12, CDCA4, EXOSC3, RAB20, PRRT3

Column: 41467_2017_1193_MOESM7_ESM.xlsx-T1-T2-Unnamed_34
Caption: Next, we investigated transcriptional regulation of TF logics on their downstream genes. Supplementary Data **4**  Supplementary Data 4
Genes (14): CDT1, AARS2, PRC1, PIM1, SAP30, SMAD3, ACYP1, KNSTRN, TEDC2, GRHL3, IQGAP3, CRIP1, KIF14, CKS1B

Column: 41467_2017_1193_MOESM7_ESM.xlsx-T1-T2-Unnamed_35
Caption: Next, we investigated transcriptional regulation of TF logics on their downstream genes. Supplementary Data **4**  Supplementary Data 4
Genes (12): CAPN5, SMC3, MKI67, POLQ, OCEL1, SLC12A2, FIGNL1, KRT13, DTYMK, NCAPG, SPAG5, CCNB1

Column: 41467_2017_1193_MOESM7_ESM.xlsx-T1-T2-Unnamed_36
Caption: Next, we investigated transcriptional regulation of TF logics on their downstream genes. Supplementary Data **4**  Supplementary Data 4
Genes (11): ADCY3, CDC25C, FAM217B, LRRC51, RFC4, H2BC9, VGLL4, CCNA1, RFC5, TOP2A, CYB5D2

Column: 41467_2017_1193_MOESM7_ESM.xlsx-T1-T2-Unnamed_37
Caption: Next, we investigated transcriptional regulation of TF logics on their downstream genes. Supplementary Data **4**  Supplementary Data 4
Genes (10): TRIM28, TRIB3, UPF3B, POLR2D, IGBP1, CBR3, ASPM, MASTL, SLC19A1, NCAPD2

Column: 41467_2017_1193_MOESM7_ESM.xlsx-T1-T2-Unnamed_38
Caption: Next, we investigated transcriptional regulation of TF logics on their downstream genes. Supplementary Data **4**  Supplementary Data 4
Genes (9): CENPF, GINS3, CXCR4, PHGDH, AUH, DNAJC9, PACSIN1, KIF14, PHIP

Column: 41467_2017_1193_MOESM7_ESM.xlsx-T1-T2-Unnamed_39
Caption: Next, we investigated transcriptional regulation of TF logics on their downstream genes. Supplementary Data **4**  Supplementary Data 4
Genes (9): CASP8AP2, SACK1D, ZNF467, ATAD2, RAB11A, RPL29, GCLM, NCAPG, CCDC14

Column: 41467_2017_1193_MOESM7_ESM.xlsx-T1-T2-Unnamed_40
Caption: Next, we investigated transcriptional regulation of TF logics on their downstream genes. Supplementary Data **4**  Supplementary Data 4
Genes (8): CCP110, EIF5A, TNFRSF11B, MCM10, PXMP4, DSN1, E2F7, CCNA2

Column: 41467_2017_1193_MOESM7_ESM.xlsx-T1-T2-Unnamed_41
Caption: Next, we investigated transcriptional regulation of TF logics on their downstream genes. Supplementary Data **4**  Supplementary Data 4
Genes (8): POLE2, NUCLEOLIN, PROM2, PIMREG, PSMC3, ACKR3, ENO2, DEGS2

Column: 41467_2017_1193_MOESM7_ESM.xlsx-T1-T2-Unnamed_42
Caption: Next, we investigated transcriptional regulation of TF logics on their downstream genes. Supplementary Data **4**  Supplementary Data 4
Genes (8): TMPRSS2, TSKU, GINS2, TROAP, POLD1, PRKCH, ATAD3A, TUBG1

Column: 41467_2017_1193_MOESM7_ESM.xlsx-T1-T2-Unnamed_43
Caption: Next, we investigated transcriptional regulation of TF logics on their downstream genes. Supplementary Data **4**  Supplementary Data 4
Genes (8): GPR68, LRR1, TSPAN1, OLFM1, TPBG, SERPINB1, PLXDC2, KIF20A

Column: 41467_2017_1193_MOESM7_ESM.xlsx-T1-T2-Unnamed_44
Caption: Next, we investigated transcriptional regulation of TF logics on their downstream genes. Supplementary Data **4**  Supplementary Data 4
Genes (5): ELOVL5, SLC20A2, NABP2, MCM2, IRAK1

Column: 41467_2017_1193_MOESM7_ESM.xlsx-T1-T2-Unnamed_45
Caption: Next, we investigated transcriptional regulation of TF logics on their downstream genes. Supplementary Data **4**  Supplementary Data 4
Genes (7): AUNIP, H2AC17, NUP188, TMEM170A, CENPU, ACAD11, ZDHHC12

Column: 41467_2017_1193_MOESM7_ESM.xlsx-T1-T2-Unnamed_46
Caption: Next, we investigated transcriptional regulation of TF logics on their downstream genes. Supplementary Data **4**  Supplementary Data 4
Genes (6): ORC1, RHOC, SAMD1, ACYP1, PNN, FLOT1

Column: 41467_2017_1193_MOESM7_ESM.xlsx-T1-T2-Unnamed_47
Caption: Next, we investigated transcriptional regulation of TF logics on their downstream genes. Supplementary Data **4**  Supplementary Data 4
Genes (7): POLA2, MBD3, PMP22, NABP2, CYP4F11, MTHFD1, TOPBP1

Column: 41467_2017_1193_MOESM7_ESM.xlsx-T1-T2-Unnamed_48
Caption: Next, we investigated transcriptional regulation of TF logics on their downstream genes. Supplementary Data **4**  Supplementary Data 4
Genes (7): TOR3A, EBP, ATP8B2, RAD51C, VRK1, RPA1, SGO1

Column: 41467_2017_1193_MOESM7_ESM.xlsx-T1-T2-Unnamed_49
Caption: Next, we investigated transcriptional regulation of TF logics on their downstream genes. Supplementary Data **4**  Supplementary Data 4
Genes (7): TM4SF1, BCL2, RFC3, RACGAP1, TRAIP, FIRRM, PRPF4

Column: 41467_2017_1193_MOESM7_ESM.xlsx-T1-T2-Unnamed_50
Caption: Next, we investigated transcriptional regulation of TF logics on their downstream genes. Supplementary Data **4**  Supplementary Data 4
Genes (7): CEP85, NEDD4L, AARS2, CHEK1, SNRPA, HYLS1, CKS1B

Column: 41467_2017_1193_MOESM7_ESM.xlsx-T1-T2-Unnamed_51
Caption: Next, we investigated transcriptional regulation of TF logics on their downstream genes. Supplementary Data **4**  Supplementary Data 4
Genes (6): EXOSC8, FUCA1, MKI67, HSD3B7, SGK3, NEIL3

Column: 41467_2017_1193_MOESM7_ESM.xlsx-T1-T2-Unnamed_52
Caption: Next, we investigated transcriptional regulation of TF logics on their downstream genes. Supplementary Data **4**  Supplementary Data 4
Genes (7): MIS18A, H2BC9, CTNNBIP1, ISOC1, SKP2, TUBB, PIP4K2A

Column: 41467_2017_1193_MOESM7_ESM.xlsx-T1-T2-Unnamed_53
Caption: Next, we investigated transcriptional regulation of TF logics on their downstream genes. Supplementary Data **4**  Supplementary Data 4
Genes (7): CDCA8, NDC1, CDK5RAP2, ASPM, TMEM59, COQ3, FGFRL1

Column: 41467_2017_1193_MOESM7_ESM.xlsx-T1-T2-Unnamed_54
Caption: Next, we investigated transcriptional regulation of TF logics on their downstream genes. Supplementary Data **4**  Supplementary Data 4
Genes (7): BRI3BP, KIF20A, ACAT2, SPIRE2, PDCD4, SNRPA1, ARHGAP33

Column: 41467_2017_1193_MOESM7_ESM.xlsx-T1-T2-Unnamed_55
Caption: Next, we investigated transcriptional regulation of TF logics on their downstream genes. Supplementary Data **4**  Supplementary Data 4
Genes (5): E2F8, TAF5, SELENOP, ARHGAP19, POLQ

Column: 41467_2017_1193_MOESM7_ESM.xlsx-T1-T2-Unnamed_56
Caption: Next, we investigated transcriptional regulation of TF logics on their downstream genes. Supplementary Data **4**  Supplementary Data 4
Genes (5): TRIM24, RFC4, TYMS, THOC5, TNNT1

Column: 41467_2017_1193_MOESM7_ESM.xlsx-T1-T2-Unnamed_57
Caption: Next, we investigated transcriptional regulation of TF logics on their downstream genes. Supplementary Data **4**  Supplementary Data 4
Genes (5): ACAA2, HSPA4L, TIMELESS, PAGR1, EME1

Column: 41467_2017_1193_MOESM7_ESM.xlsx-T1-T2-Unnamed_58
Caption: Next, we investigated transcriptional regulation of TF logics on their downstream genes. Supplementary Data **4**  Supplementary Data 4
Genes (5): SEMA3B, PKMYT1, DMRTA1, PHIP, TFF3

Column: 41467_2017_1193_MOESM7_ESM.xlsx-T1-T2-Unnamed_59
Caption: Next, we investigated transcriptional regulation of TF logics on their downstream genes. Supplementary Data **4**  Supplementary Data 4
Genes (5): PPIH, FKBP5, CCDC167, NUDT16, KIF5B

Column: 41467_2017_1193_MOESM7_ESM.xlsx-T1-T2-Unnamed_60
Caption: Next, we investigated transcriptional regulation of TF logics on their downstream genes. Supplementary Data **4**  Supplementary Data 4
Genes (5): LMBRD1, KIF2C, CCP110, LMNB1, ALYREF

Column: 41467_2017_1193_MOESM7_ESM.xlsx-T1-T2-Unnamed_61
Caption: Next, we investigated transcriptional regulation of TF logics on their downstream genes. Supplementary Data **4**  Supplementary Data 4
Genes (5): CDV3, UBE2T, TPX2, CXCL8, MIS18BP1

Column: 41467_2017_1193_MOESM7_ESM.xlsx-T1-T2-Unnamed_62
Caption: Next, we investigated transcriptional regulation of TF logics on their downstream genes. Supplementary Data **4**  Supplementary Data 4
Genes (5): SPDL1, SELENBP1, NUDT1, NUCLEOLIN, H2AZ1

Column: 41467_2017_1193_MOESM7_ESM.xlsx-T2-T3-Target_genes
Caption: Next, we investigated transcriptional regulation of TF logics on their downstream genes. Supplementary Data **4**  Supplementary Data 4
Genes (98): COMMD7, RRAS, ABHD11, RRP15, JUP, FGD3, LRRC41, CLIC3, MXD4, TPM1, PARP2, HSPA8, ZNF706, MCM3, KRT81, TEDC2, CDCA7, ALDH3B2, NCOA7, TPK1, H2BC21, CYP1A1, MB, ANXA3, VGLL4, GATA3, TMEM170A, KIF13B, PRSS8, MVP, STC2, S100A11, ALDH4A1, PACSIN1, PREX1, H3C7, H2AC18, CENPA, TRMT1, FBP1, MICB, SLC25A15, CITED2, PAICS, S100A13, TSPAN31, RGL2, REEP5, ANK3, BCAS3, BNIP3L, NOA1, RND1, H1-2, CLDN23, H4C8, MAP6D1, MPZL2, PYCR1, EXT1, RNF207, GDPD3, RPS7, FJX1, SALL4, TROAP, LIMA1, H2BC5, RASD1, PDZK1, RAB29, CEACAM6, DTL, AMTN, EDN1, KRT80, H2AC6, WDR74, NPNT, RPS21, H4C14, MTHFD1L, H2AC8, FOXM1, IPO4, NME1, ASNS, CLDN1, FEZ2, CLDN3, SAT1, TXNIP, RHBDF1, LGALS1, VTCN1, KCNK5, HSPB8, TSPAN9

Column: 41467_2017_1193_MOESM7_ESM.xlsx-T2-T3-Unnamed_7
Caption: Next, we investigated transcriptional regulation of TF logics on their downstream genes. Supplementary Data **4**  Supplementary Data 4
Genes (89): SLC27A2, MCM3, NPNT, L2HGDH, CTSH, BCL2L12, RHBDF1, NCOA7, LMCD1, C3orf52, DOK7, ESF1, FEN1, H1-10, ALKBH7, CAD, SLC29A1, PCOLCE2, ETFA, ADIRF, GCNT1, CD47, EFNB3, RUVBL1, GSTM3, PPFIBP2, ID3, ATP5MC1, POLD2, RAB29, SH3YL1, PDCD11, TUBB3, CD24, H2AC6, SOX4, SASH1, CREB3L4, NUPR1, SRM, H3C10, NUDT8, SPAG5, LRRC56, SLC11A2, RHOC, PIGW, CLDN7, FZD4, ECH1, CDC7, MCM2, IFT43, H1-2, S100A13, UBE2L6, MYO6, CGN, S100A14, DAB2, NUAK1, CRIP1, VTCN1, MUC20, H2AC18, IGFL1, RRP12, KLHL23, IRAK1, CLDN1, CSRP1, CPEB4, TARP, B3GALT4, UNG, PPP1R2, PRPF4, CCDC14, CA12, LITAF, TRIP13, CFB, HSPB8, SPIRE2, ANXA3, CRBN, KRT80, SAT1, IARS1

Column: 41467_2017_1193_MOESM7_ESM.xlsx-T2-T3-Unnamed_8
Caption: Next, we investigated transcriptional regulation of TF logics on their downstream genes. Supplementary Data **4**  Supplementary Data 4
Genes (80): EXO1, CCNE2, RND3, ADIRF, JAK2, CREB3L2, RPP40, MASTL, TSEN54, OPTN, ID2, REEP5, BAMBI, DDX21, EFHD1, TUFT1, LRRC41, EFNA1, PA2G4, C1orf115, COMT, MX1, BLNK, PTGES, SELENOI, DMRTA1, KIAA1217, TPD52L1, PINK1, RPL39L, HCAR1, FBP1, ATP5MC1, CLDN7, BCL2L1, YPEL5, IFRD2, CMYA5, MAOA, RNASEH2A, ATOSA, RPS21, RRS1, MB, IL17RB, SRM, EPB41L5, NOL6, TM4SF1, FZD2, CDV3, WWC3, PDCD6IP, RERG, PDCD4, PRMT5, HLA-DRB5, GDF15, ASF1B, TMC4, TPBG, PAK1IP1, ESF1, PDCD5, LMBRD1, UROS, KNL1, CLIC3, SPIRE2, ABHD11, AMD1, PSRC1, GEMIN5, GCLM, GPR160, INHBB, SPINK4, HLA-DRB1, CTSH, ADM

Column: 41467_2017_1193_MOESM7_ESM.xlsx-T2-T3-Unnamed_9
Caption: Next, we investigated transcriptional regulation of TF logics on their downstream genes. Supplementary Data **4**  Supplementary Data 4
Genes (76): NQO1, CLDN23, CREB3L4, SLC29A1, KCNF1, VGLL4, TEDC2, RAD51, S100A14, PDSS1, SAT1, SELENOP, CIT, HMGB2, SEMA3B, RBM14, CYB5R1, MCM7, BATF, CCN2, CASP8AP2, TOMM40, RHOC, ERRFI1, TIPIN, SIAH2, BCL2L1, MAD2L1, SVOPL, CRISPLD2, RPP40, DUSP1, RAB18, TEDC1, RBKS, FGD3, CMSS1, ALAD, ACTA2, MRPL12, PLEKHF2, H3C7, ZYX, RRS1, RAD54L, HYOU1, ACYP1, RRP12, ASF1B, SRSF7, UBE2C, H2AC17, FBXO5, PDCD5, MIDEAS, AARS2, PBK, CCNA1, C6orf141, NUSAP1, PYCR1, ADAMTSL5, ARNT, PCED1B, NRIP1, BOP1, PUM3, RPRM, GPATCH4, FJX1, MAL2, VAMP5, HES1, RECQL4, ZNF581, LAMB2
